Paper: PMC12084452
Source: Rummagene, which extracts columns of genes from supplementary tables. Genes are given as human symbols even where the study used another organism, and not in the table's order.

Column: 12672_2025_2503_MOESM1_ESM.docx-0-Gene
Genes (20): ATG5 MAP1LC3B LAMP2 SNAP29 ATG4D ATG2A ATG4B STX17 ATG13 ATG14 ATG16L2 C9orf72 NBR1 LAMP1 AMBRA1 NRBF2 ATG16L1 ATG12 SQSTM1 ATG9A
